Gene lists read by software from the paper's tables and supplementary files (Rummagene). Names were converted to human gene symbols, whatever the organism studied; row order is not kept.

Genes (9): IGFBP5, IGFBP1, GAPDH, RPL13, IGFBP4, IGF1, IGFBP6, IGFBP3, IGFBP2
Column: pnas.2424867122.sapp.pdf-21-Primer_name

Paper: PMC12232645
